Paper: PMC5063792
Source: Rummagene, which extracts columns of genes from supplementary tables. Genes are given as human symbols even where the study used another organism, and not in the table's order.

Column: main.nxml--Damage_of_liver_genes
Caption: published in the research article complimentary to the current data in brief article [1]. **Table 2**  Modulation of genes (fold change relative to respective controls) of the “Necrosis of Liver” gene class selected for APAP-induced ALF samplesTGFB1STK4NCF1FASLGMED1BUB1TNFSF12RIPK3BAK1SH3BP5API5MAPK9IRF2ARF6HSPD1AGAMAPK8CFLARPIK3R1NF1STAT1XIAPJUNC3SEPP1TIMP3TBK1IL33PROCF11CFHFGARB1CC1PROS1NR1H4IL6STIGF1
Genes (21): ALB BPNT1 CD44 CFH CTNNB1 EGR1 FASLG FLT1 GCLC IFNGR1 IGF1 IL6ST MED1 NCF1 PAWR RDX SAA2 SERPING1 SH3BP5 SMAD4 TLR3

Column: main.nxml--Liver_necrosisgenes
Genes (37): AGA API5 ARF6 BAK1 BUB1 C3 CFH CFLAR F11 FASLG FGA HSPD1 IGF1 IL33 IL6ST IRF2 JUN MAPK8 MAPK9 MED1 NCF1 NF1 NR1H4 PIK3R1 PROC PROS1 RB1CC1 RIPK3 SELENOP SH3BP5 STAT1 STK4 TBK1 TGFB1 TIMP3 TNFSF12 XIAP
